Paper: PMC11780320 (part 9 of 15)
Source: Rummagene, which extracts columns of genes from supplementary tables. Genes are given as human symbols even where the study used another organism, and not in the table's order.

Column: ALZ-21-e14375-s007.xlsx-Modules_AD-M12_Unassigned
Genes (2396): A1BG AAK1 ABCB10 ABCB9 ABCC4 ABCC8 ABCF2 ABCF3 ABHD17B ABHD6 ABI1 ABI3BP ABL1 ABLIM3 ACAD9 ACADSB ACAP3 ACBD3 ACLY ACO2 ACOT13 ACOT8 ACOX2 ACP1 ACSF2 ACSL1 ACTL6B ACTN1 ACTR10 ACTR1B ACTR2 ACVR1B ADAM10 ADAM22 ADAM9 ADARB1 ADCY1 ADCY3 ADCY5 ADD1 ADD2 ADD3 ADGRG1 ADGRL1 ADGRL3 ADHFE1 ADI1 ADORA1 ADRA2A AEBP1 AFM AFTPH AGAP1 AGFG1 AGO2 AGPAT3 AGPAT5 AGPS AHCYL2 AIF1L AIFM3 AIMP2 AKAP11 AKAP17A AKAP19 AKAP5 AKAP8 AKAP8L AKAP9 AKT2 AKTIP ALDH18A1 ALDH1A2 ALDH1A3 ALDH1L1 ALDH1L2 ALDH2 ALDH3A2 ALDH5A1 ALDH6A1 ALG5 ALKBH5 ALOX5 ALOX5AP ALPL AMBP AMER2 AMIGO1 AMZ2 ANAPC1 ANK2 ANK3 ANKFY1 ANKH ANKRD17 ANKRD27 ANKRD28 ANKRD40 ANKRD44 ANO10 ANO6 ANP32B ANP32E ANPEP ANTXR1 ANXA2 ANXA3 ANXA4 AOC3 AP1AR AP2A2 AP3B1 AP3D1 AP3S1 APAF1 APBA2 APBB1IP APC APC2 APLP1 APLP2 APOA1 APOB APOC3 APOH APOO APOOL APP AQP1 AQP4 ARAP2 ARB2A ARC ARF4 ARF5 ARFGAP2 ARFGAP3 ARFIP1 ARFIP2 ARG2 ARGLU1 ARHGAP25 ARHGAP26 ARHGAP45 ARHGEF17 ARHGEF18 ARHGEF28 ARHGEF40 ARHGEF6 ARID1B ARIH1 ARK2N ARL8A ARMC1 ARMC10 ARMC6 ARMCX2 ARMCX3 ARPC3 ARPC5L ARPP21 ARRB2 ASAH1 ASAP2 ASB1 ASCC3 ASIC1 ASPHD1 ASPN ASRGL1 ASTN2 ATF2 ATG101 ATG13 ATG14 ATG16L1 ATG5 ATG9A ATP1A2 ATP1B1 ATP1B2 ATP2B4 ATP4A ATP5F1B ATP5F1D ATP5F1E ATP5MG ATP5MJ ATP5MK ATP5PB ATP5PO ATP6AP2 ATP6V0D1 ATP6V1G1 ATP6V1G2 ATP7A ATPAF2 ATRN ATXN1 ATXN2L AUP1 AURKAIP1 B3GAT3 B3GLCT BABAM1 BAG2 BANF1 BASP1 BAZ1B BCAM BCAP31 BCAR1 BCAS2 BCAT2 BCO2 BCR BECN1 BET1 BGN BHMT BICD1 BIN3 BIRC2 BLOC1S4 BLTP1 BLTP2 BMI1 BMPER BNIP3 BNIP3L BOLA3 BORCS6 BRCC3 BTBD17 BTBD2 BTBD8 BTF3 BTN3A3 BUB3 BUD31 C17orf75 C19orf25 C1QB C1QBP C1QC C1orf198 C1orf21 C2CD2 C3orf38 C4B C5orf22 C6orf136 C6orf47 C7 CA1 CA14 CA3 CABLES1 CACNA1A CACNA2D2 CACNB1 CACNG2 CACUL1 CADM1 CADPS CALB1 CALB2 CALCOCO1 CALD1 CALM1 CALU CAMK1G CAMK2B CAMK2G CAMK2N1 CAMK4 CAMKV CAMP CAMSAP2 CANX CAPN5 CAPNS1 CAPRIN1 CAPZB CARM1 CARMIL1 CARTPT CASC3 CASKIN2 CASP1 CASP3 CAV1 CAVIN1 CAVIN3 CBFB CBLN4 CBX7 CCDC47 CCDC6 CCDC86 CCDC88A CCDC93 CCK CCNY CCNYL1 CCT4 CD14 CD163 CD248 CD38 CD44 CD46 CD58 CD5L CD63 CD82 CD9 CDC16 CDC23 CDC26 CDC27 CDC42 CDC42BPB CDH19 CDH20 CDH5 CDH6 CDH7 CDH9 CDIP1 CDK9 CDKN2C CDS2 CELF1 CEMIP2 CEP170 CEP170B CEP290 CEP68 CEP97 CES1 CFAP418 CGREF1 CHAMP1 CHCHD2 CHD2 CHD6 CHD8 CHERP CHGA CHGB CHI3L1 CHID1 CHKB CHML CHMP1A CHMP2A CHMP2B CHMP3 CHMP7 CHN1 CHN2 CHRD CHST1 CIAO1 CIAO2A CIAO2B CIAO3 CIC CIRBP CISD3 CIT CKAP5 CKMT1A CLCC1 CLDN10 CLDN11 CLDND1 CLEC16A CLEC3B CLIC2 CLIC6 CLPTM1L CLSTN2 CLSTN3 CLTB CLTCL1 CLUH CLVS2 CLYBL CMC1 CMC4 CMIP CMTR1 CNBP CNKSR3 CNN1 CNN2 CNN3 CNNM3 CNOT10 CNOT12 CNOT7 CNP CNPY2 CNPY3 CNPY4 CNTN4 CNTN6 CNTNAP1 COA1 COA6 COA7 COBL COG1 COL12A1 COL14A1 COL1A1 COL1A2 COL4A1 COL4A2 COL6A1 COL6A2 COLGALT1 COMMD7 COPE COQ5 COQ8A CORO2A COX17 COX19 COX20 COX5B COX7A2 COX7A2L COXFA4L2 CPLX1 CPLX2 CPNE1 CPNE5 CPNE9 CRABP1 CRABP2 CRACDL CREB1 CREBBP CRELD1 CRELD2 CRIP1 CRP CRTC1 CRYAB CSDE1 CSE1L CSNK1E CSNK2A2 CST3 CSTF1 CSTF2 CSTF3 CTCF CTDP1 CTIF CTNNA3 CTNNBIP1 CTNNBL1 CTSD CTSF CTTNBP2 CUEDC2 CUL9 CWF19L1 CXADR CYB561 CYB5A CYB5R3 CYBRD1 CYGB CYP27A1 CYP4F11 CYP51A1 CYP7B1 CYSTM1 CYTH3 DAAM1 DAAM2 DAB2IP DBN1 DBNL DBT DCAF8 DCD DCN DCPS DCTN1 DCTN3 DCTN5 DCUN1D1 DCUN1D3 DCUN1D5 DCX DDA1 DDHD2 DDOST DDT DDX19A DDX20 DDX3X DDX6 DENND4C DEPTOR DES DGKD DHCR24 DHCR7 DHODH DHRS1 DHRS13 DHRS7 DHX57 DIAPH1 DIP2A DIPK1A DIS3 DIS3L2 DIXDC1 DKC1 DLG2 DLG4 DLGAP4 DMAP1 DMXL1 DNAAF9 DNAJA1 DNAJA2 DNAJB1 DNAJB12 DNAJB4 DNAJC10 DNAJC12 DNAJC3 DNAJC6 DNAJC9 DOCK1 DOCK10 DOCK11 DOCK2 DOCK3 DOCK7 DOK1 DOP1B DPP9 DPY19L3 DPYSL2 DSG2 DSP DST DTD1 DTNBP1 DTX3L DYNC1I1 DYNC1LI1 DYNLL2 DYNLT3 DYSF EARS2 EBNA1BP2 ECHS1 ECM1 ECPAS EDC3 EEF1A1 EEF1A2 EEF1B2 EEPD1 EFTUD2 EGFR EGLN1 EHD4 EIF2A EIF2AK4 EIF2B2 EIF2B3 EIF2B5 EIF3A EIF3B EIF3F EIF3L EIF4A1 EIF4A3 EIF4EBP1 EIF4EBP2 EIF4ENIF1 EIF4G2 EIF4H EIF5 ELAVL3 ELMO2 ELMOD2 ELOA ELOB ELOC ELP1 ELP2 ELP4 EMC4 EMILIN2 ENDOD1 ENPP4 ENTPD2 ENTPD5 ENTPD6 EOGT EPB41 EPB41L3 EPB41L5 EPB42 EPG5 EPHA4 EPHA7 EPHB1 EPHB3 EPHX4 EPN3 EPS15L1 EPS8 EPS8L2 ERCC4 ERH ERI3 ERICH3 ERICH5 ERMP1 ERP29 ESAM ETHE1 ETNK1 EVI2A EVL EXOC2 EXOC5 EXOC6B EXOG EXOSC6 EXOSC7 EXOSC8 F11R F13A1 F3 F8A1 FAF1 FAM110B FAM114A2 FAM117B FAM120B FAM120C FAM131B FAM13C FAM171A1 FAM171B FAM185A FAM217B FAM219A FAM3C FAM91A1 FAR1 FARP1 FARP2 FASTKD2 FASTKD5 FBL FBLIM1 FBN1 FBXL16 FBXL17 FBXO2 FBXO21 FBXO42 FBXO44 FBXO6 FBXW11 FCER1G FCGR2A FCHO1 FCHSD2 FCSK FDX1 FDX2 FDXR FECH FEM1B FEN1 FERMT3 FERRY3 FEZ1 FGB FGD4 FGF12 FGF2 FGG FGL2 FHL3 FHL5 FIG4 FIP1L1 FIS1 FKBP10 FKBP1A FKBP1B FKBP2 FKBP7 FKBP8 FKBP9 FKRP FLRT3 FLYWCH2 FMC1 FMN1 FMOD FNBP1 FNTB FOLH1 FOXJ3 FOXK1 FRMD5 FRYL FSD1L FSTL1 FUBP1 FXN G3BP1 GAB2 GABARAPL1 GABBR1 GABPA GABRA4 GABRA5 GABRB1 GABRB2 GABRD GAD1 GALC GALNT2 GALNT7 GAN GANAB GAP43 GAR1 GAS7 GATC GCC2 GCDH GFAP GFER GFM1 GGA2 GGA3 GGCX GGH GGT1 GID8 GIGYF1 GIT2 GJB1 GJB6 GLCCI1 GLIPR2 GLMN GLO1 GLRA3 GLTP GLUD2 GLUL GLYR1 GM2A GNA11 GNAQ GNAS GNAZ GNB1 GNB4 GNG10 GNG12 GNG2 GNG3 GNG5 GNPAT GNPNAT1 GOLGA2 GOLGA5 GOLGB1 GOLIM4 GOLM2 GOLPH3 GON7 GOSR1 GOSR2 GPAA1 GPM6A GPN1 GPNMB GPR107 GPR37 GPR37L1 GPRASP1 GPRASP2 GPRC5B GPRIN3 GRAMD2B GRAMD4 GRIK3 GRK3 GRK6 GRPEL1 GRSF1 GSDME GSK3A GSR GSTA4 GSTM4 GTF2A2 GTF3C3 GTPBP4 H1-10 H1-2 H1-3 H1-4 H1-5 H2AZ1 HACD2 HADHA HADHB HAGHL HARS2 HBS1L HCCS HCN1 HCN2 HDAC4 HDAC8 HDGFL3 HECA HECTD1 HECTD3 HEPACAM HERC2 HEXA HEXIM1 HIBADH HIP1 HIP1R HLA-B HLA-DRB1 HLA-E HLCS HM13 HMBS HMG20A HMGB3 HMGCS1 HNRNPA1 HNRNPA3 HNRNPH1 HNRNPH3 HNRNPK HNRNPLL HNRNPR HNRNPUL1 HNRNPUL2 HOGA1 HOMER3 HOOK3 HP1BP3 HPCA HPCAL1 HPCAL4 HPS4 HRAS HRG HS1BP3 HS6ST1 HSBP1 HSD11B1 HSD17B12 HSD17B7 HSD17B8 HSDL1 HSPA12B HSPA13 HSPA1L HSPA2 HSPA5 HSPA9 HSPB1 HSPB6 HSPD1 HTRA1 HYPK ICAM1 IDH3B IFI35 IFIT2 IFIT5 IFT122 IFT74 IGBP1 IGF2R IGFBP2 IGFBP4 IGFBP6 IGHMBP2 IGSF1 IGSF21 IGSF3 IKBKG IL1RAP IL1RAPL1 IMPACT IMPDH2 ING1 INPP5A INPP5D INPP5E INPP5F INPP5K INSR INTS13 IP6K1 IPO11 IQGAP2 IRAG2 IREB2 IRF2BP1 IRF2BPL IRS1 ISCA2 ISCU ISY1 ITGA7 ITGAV ITGB5 ITGB8 ITIH1 ITIH4 ITIH5 ITM2B ITM2C ITPA ITPKA ITPR2 ITPRID2 ITSN2 JAGN1 JAK1 JAKMIP2 JCHAIN JMJD6 JMY JPH3 JTB JUND JUP KARS1 KBTBD2 KCNA3 KCNC3 KCND2 KCNIP4 KCNJ10 KCNJ3 KCNQ5 KCNT1 KCTD1 KCTD10 KCTD12 KCTD16 KCTD4 KDSR KGD4 KHDRBS2 KHDRBS3 KIAA0319L KIAA1671 KIDINS220 KIF13B KIF1B KIF1C KIF21A KIF2A KIF3A KIF3B KIF5A KIFAP3 KIFBP KIT KLC2 KLHL11 KLHL36 KPNA1 KPNA3 KPNA6 KRAS KRT14 KRT16 KRT2 KYAT3 L2HGDH LAMA1 LAMA2 LAMA4 LAMB1 LAMC1 LAMC3 LAMTOR1 LAMTOR2 LANCL2 LARP4B LARP6 LBH LCN2 LDAH LDHD LEMD2 LENG1 LEO1 LGALS9 LGI2 LGMN LIAS LIG3 LIMS1 LIN7B LIN7C LIX1L LMBR1 LMF2 LMNA LMNB2 LMOD1 LNPK LOC102724594 LPCAT1 LPCAT4 LPIN1 LPP LRCH2 LRIG1 LRP4 LRP8 LRPAP1 LRRC14 LRRC4B LRRC59 LRRC8C LRRFIP1 LRRFIP2 LRRN1 LRRTM2 LRTM2 LSM12 LSM14A LSM14B LSM2 LSM8 LSP1 LSS LTBP3 LTF LUC7L LUC7L3 LUM LUZP1 LY75 LYNX1 LYPLA2 LYRM9 LYSMD1 LYSMD2 LZTR1 MACO1 MACROD1 MACROD2 MACROH2A1 MAD1L1 MAG MAGED1 MAGI2 MAGI3 MAIP1 MALSU1 MAN1A1 MAN1A2 MAOB MAP2 MAP2K1 MAP2K2 MAP3K3 MAP3K4 MAP3K5 MAP4 MAP4K2 MAP6 MAP9 MAPK14 MAPK4 MAPK8 MAPRE2 MAPRE3 MAPT MARS1 MAST1 MAST4 MAVS MBNL2 MBOAT2 MCAM MCCC1 MCFD2 MCM3AP MCMBP MCU MDGA2 MDK MEAK7 MED29 MEF2D MEGF10 MELTF MEPCE MERTK METTL13 METTL14 METTL17 MFAP2 MFF MFGE8 MFN1 MGARP MGAT1 MIB1 MID1 MIEF1 MIEN1 MIMS2 MINDY2 MIOS MIX23 MKLN1 MKRN1 MKRN2 MLC1 MLH1 MLYCD MMAA MMP14 MMUT MOB2 MOCS2 MOCS3 MON1A MON2 MORC2 MORC3 MOV10 MPDZ MPG MPHOSPH8 MPP1 MPP3 MPZ MPZL1 MRC1 MRC2 MRFAP1 MRM3 MRPL12 MRPL13 MRPL15 MRPL16 MRPL17 MRPL20 MRPL27 MRPL30 MRPL32 MRPL34 MRPL4 MRPL40 MRPL46 MRPL47 MRPL48 MRPL49 MRPL54 MRPL55 MRPS11 MRPS16 MRPS28 MRPS7 MRRF MRTFA MSH2 MSI2 MSRB2 MSTO1 MT-CO1 MT1F MT1H MT1X MT2A MT3 MTA1 MTHFD1 MTHFD2L MTHFR MTHFS MTIF2 MTIF3 MTMR7 MTRES1 MTRF1L MTRR MTUS2 MUSTN1 MVP MX1 MXRA7 MYCBP MYEF2 MYH7B MYL6 MYL6B MYO18A MYO1D MYO1E MYO9B NAA15 NAA20 NAA35 NAAA NADK NAMPT NAP1L4 NAPA NAPB NAPEPLD NAPG NAT10 NAT14 NAV1 NCAM1 NCAM2 NCBP1 NCBP2 NCEH1 NCF2 NCK1 NCK2 NCOR1 NDC1 NDEL1 NDRG3 NDUFA3 NDUFAB1 NDUFB3 NDUFB4 NDUFB9 NDUFS5 NDUFV2 NDUFV3 NEFL NEK1 NEK4 NELFA NELL2 NES NEU3 NEURL1 NFASC NFKB1 NFKBIA NFU1 NFXL1 NFYB NHSL1 NHSL2 NIBAN1 NID1 NIFK NIPSNAP1 NIPSNAP2 NIPSNAP3A NISCH NLGN1 NLGN3 NLGN4X NMD3 NME2 NME3 NME7 NMNAT1 NMNAT2 NMNAT3 NMRK1 NMT2 NOL9 NONO NOP56 NOP58 NOTCH2 NPM2 NPRL2 NPRL3 NPTN NPY NQO2 NR3C1 NRAS NRBP1 NRBP2 NRGN NRXN3 NSD3 NSDHL NSG1 NSG2 NSUN2 NT5C3B NT5DC2 NT5DC3 NT5E NTAN1 NTAQ1 NTNG1 NTRK3 NUBP2 NUCB1 NUDCD3 NUDT14 NUDT18 NUDT21 NUDT9 NUMA1 NUMB NUP107 NUP133 NUP155 NUP35 NUP37 NUP58 NUP88 NUP98 NXN OBSL1 OCIAD2 OCLN ODR4 OGFR OGFRL1 OGN OLFML1 OLFML3 OPHN1 OPTN ORAI2 ORM2 ORMDL2 OS9 OSBPL10 OSBPL11 OSBPL3 OSBPL7 OSBPL8 OSCP1 OTUD4 OTULIN OVCA2 OXSM OXSR1 P2RX4 PABPC1L2A PACS1 PACSIN2 PACSIN3 PAK1 PALD1 PALLD PALM PALM3 PALMD PAPLN PAPOLA PAPSS2 PARS2 PARVA PBDC1 PCBD2 PCCA PCCB PCDH10 PCDH17 PCDH9 PCDHAC2 PCDHGC3 PCIF1 PCK2 PCP4 PCP4L1 PDCD10 PDCD4 PDCD5 PDE10A PDE4B PDE4DIP PDE6D PDE8B PDHB PDLIM2 PDLIM3 PDLIM4 PDLIM5 PDLIM7 PDS5A PDS5B PDXDC1 PDZD2 PDZD8 PDZRN3 PECAM1 PEG10 PELO PES1 PEX11B PEX2 PEX5L PFDN5 PFKFB2 PFKL PGAP4 PGK1 PGM5 PGS1 PHACTR3 PHB1 PHF2 PHF5A PHF6 PHKA1 PHKA2 PHLDB1 PHLPP1 PHLPP2 PIGBOS1 PIGG PIGT PIH1D1 PIK3C2A PIK3C3 PIK3CA PIK3IP1 PIKFYVE PIN1 PIP4K2B PIP4K2C PIP4P2 PIPOX PITPNC1 PITPNM2 PKIA PKIG PKN1 PKNOX2 PKP2 PLA2G15 PLA2G4A PLA2G6 PLAA PLCB1 PLCD1 PLD1 PLD2 PLD3 PLEC PLEKHA6 PLEKHB2 PLEKHG3 PLEKHO1 PLLP PLOD3 PLP1 PLP2 PLPP3 PLS3 PLSCR3 PLXNA3 PLXNB2 PML PMM2 PMPCB PNMA6F PNMA8B PNPLA7 PNPT1 PODXL2 POGLUT1 POLR2B POLR2C POLR2E POLR2H POLR2M POLR3A POLR3C POM121C POMGNT1 PON1 PON2 PPCDC PPFIBP1 PPHLN1 PPID PPIL3 PPIL4 PPIP5K1 PPL PPM1E PPM1F PPM1J PPM1K PPME1 PPP1R10 PPP1R12A PPP1R13B PPP1R14B PPP1R18 PPP1R1A PPP1R1C PPP1R3F PPP2CA PPP2CB PPP2R1A PPP2R1B PPP2R2D PPP2R5B PPP2R5C PPP3CC PPP3R1 PPP4R4 PPP6C PPTC7 PPWD1 PQBP1 PRAF2 PRCC PRDX4 PREB PRELP PREPL PREX2 PRKAB1 PRKAB2 PRKACA PRKACB PRKAR1A PRKCD PRKCI PRKG2 PRMT9 PRORP PRPF3 PRPF31 PRPF38A PRPF6 PRPF8 PRPS1 PRPS2 PRR7 PRRC1 PRRC2B PRRT1 PRRT3 PRUNE1 PRUNE2 PSD2 PSMB8 PSMC1 PSMC2 PSMC3 PSMC5 PSMD1 PSMD11 PSMD13 PSMD14 PSMD3 PSMD5 PSMD7 PSME2 PSMG1 PSPC1 PSPH PTBP2 PTGES3 PTGFRN PTGR3 PTGS1 PTK7 PTMS PTN PTP4A1 PTPDC1 PTPN1 PTPN2 PTPN23 PTPN5 PTPRD PTPRM PTPRR PTPRS PTPRU PTRH2 PURB PUS1 PVALB PWP1 PYCR2 PYCR3 PYURF QARS1 QRICH1 QSOX1 QTRT2 RAB10 RAB11B RAB12 RAB13 RAB18 RAB1A RAB22A RAB28 RAB2A RAB30 RAB31 RAB33B RAB39A RAB39B RAB3A RAB3B RAB3D RAB3IP RAB4A RAB5A RAB5B RAB8B RAB9A RABAC1 RABGAP1 RABGAP1L RABGEF1 RABL3 RABL6 RAD23A RAE1 RAF1 RALA RALBP1 RALY RALYL RAMAC RANBP2 RANBP9 RAP1B RAP2A RAP2B RAPGEF1 RAPGEF2 RAPGEF4 RAPGEF5 RAPGEF6 RARS2 RASSF8 RBBP4 RBBP7 RBCK1 RBFOX3 RBM12B RBM15 RBM24 RBM39 RBMS1 RBMXL1 RC3H1 RCAN1 RCBTB1 RCCD1 RCHY1 RCN1 RDH14 REEP2 REEP5 REPS1 RER1 RERE RETREG1 RETREG2 RETSAT RFTN1 RFX5 RGCC RHBDF1 RHOB RHOC RIDA RIMS3 RIMS4 RIPK2 RNASE1 RNASEL RNF113A RNF157 RNF170 RNF213 RNF214 RNF31 RNF7 RNMT RNPEP RNPS1 ROBO1 ROBO2 RP2 RPA3 RPAP1 RPAP3 RPF2 RPGR RPL10A RPL13A RPL18A RPL21 RPL22 RPL23 RPL26 RPL27 RPL29 RPL34 RPL35 RPL35A RPL36 RPL37 RPL37A RPL4 RPL5 RPL6 RPL7 RPL9 RPLP0 RPLP2 RPRD1B RPRD2 RPS23 RPS24 RPS27 RPS27L RPS28 RPS3A RPS5 RPS6 RPS6KA2 RPS6KA3 RPS6KA4 RPS6KA5 RPTOR RPUSD2 RRAGA RRAGC RRAS2 RRM2B RRS1 RTF2 RTN1 RTN3 RUFY1 RUFY3 RUVBL1 S100A13 S100A4 S100A6 S100A8 S100A9 S100B S1PR1 SAE1 SAFB2 SAMD12 SAMHD1 SAMM50 SANBR SAP18 SAP30BP SAR1A SARAF SART3 SASH1 SASH3 SATB2 SCAF1 SCAF8 SCAI SCAMP4 SCARB2 SCD SCD5 SCG2 SCG3 SCG5 SCO1 SCRG1 SDC2 SDC4 SDF2L1 SDF4 SDHAF2 SDHAF4 SDR39U1 SEC11C SEC13 SEC24A SEC24C SEC61A1 SEC62 SEC63 SECISBP2 SEH1L SELENOF SEMA4A SEMA4C SEMA4D SEMA6A SEPSECS SEPTIN11 SEPTIN3 SEPTIN5 SEPTIN7 SEPTIN8 SERAC1 SERPINA1 SERPINA3 SERPINH1 SESTD1 SETMAR SEZ6L SEZ6L2 SF3A2 SF3B5 SFSWAP SFXN4 SGCD SGIP1 SGPL1 SH2D3C SH2D5 SH3BGRL2 SH3BP5L SH3D19 SH3GL1 SH3GL2 SH3GL3 SH3GLB2 SH3RF1 SHARPIN SHC2 SHFL SHISA4 SHOC2 SHROOM2 SIAE SIN3A SIPA1L1 SIPA1L2 SIPA1L3 SIRPA SKAP2 SKIC8 SLAIN1 SLAIN2 SLC12A2 SLC12A5 SLC12A7 SLC13A5 SLC16A2 SLC16A3 SLC17A5 SLC18B1 SLC1A2 SLC1A3 SLC1A4 SLC24A2 SLC25A1 SLC25A19 SLC25A20 SLC25A24 SLC25A42 SLC25A44 SLC25A46 SLC25A6 SLC27A1 SLC2A1 SLC2A5 SLC30A1 SLC33A1 SLC35F1 SLC35F6 SLC38A1 SLC38A2 SLC38A3 SLC39A6 SLC39A7 SLC4A1 SLC4A1AP SLC5A3 SLC60A1 SLC6A1 SLC6A11 SLC6A12 SLC6A15 SLC6A6 SLC7A11 SLC7A2 SLC7A8 SLC8A3 SLC9A6 SLC9B2 SLITRK1 SLITRK2 SMAP1 SMAP2 SMARCA2 SMARCA5 SMARCB1 SMARCD1 SMCHD1 SMG6 SMG8 SMIM20 SMOC1 SMPD4 SMS SNAP23 SNAP25 SNAP91 SNCA SNCB SNF8 SNN SNRNP200 SNRNP70 SNRPE SNTA1 SNTB1 SNUPN SNW1 SNX11 SNX15 SNX18 SNX25 SNX3 SNX8 SOAT1 SOD2 SORBS1 SORBS3 SORCS1 SORCS2 SORCS3 SORT1 SOS2 SOX10 SPAG1 SPAG9 SPARC SPARCL1 SPATA33 SPATS2 SPATS2L SPCS2 SPECC1 SPECC1L SPG7 SPIN1 SPINT2 SPOCK1 SPOCK2 SPP1 SPRED1 SPRYD4 SPTA1 SPTAN1 SPTB SPTLC1 SPTLC2 SQOR SQSTM1 SRA1 SRGAP1 SRGAP2 SRP54 SRP68 SRR SRRM2 SRSF3 SRSF5 SRSF7 SRSF9 SSH1 SSRP1 SSU72 ST7 STAG1 STAG2 STARD10 STAT1 STAT2 STAT5B STAU1 STING1 STK32C STK39 STMN4 STOM STOML2 STON2 STRIP1 STRIP2 STT3A STUM STX17 STX2 STX3 STX6 STX7 STX8 STXBP1 STXBP2 STXBP6 SUCLG1 SUGT1 SUMF2 SUN2 SUPT16H SURF4 SURF6 SUSD2 SUSD5 SV2A SV2C SVIP SYMPK SYN1 SYN2 SYNE2 SYNE3 SYNJ1 SYNJ2 SYNJ2BP SYS1 SYT1 SYT11 SYT3 SZRD1 TAB3 TACC2 TACO1 TAFA2 TAGLN TANC1 TANK TAOK1 TAPT1 TASOR TBC1D14 TBC1D17 TBC1D20 TBC1D2B TBC1D9 TBC1D9B TBCK TBXAS1 TCEAL5 TCEAL6 TCEAL7 TCERG1 TCF20 TCN2 TDP2 TDRD3 TECR TENM2 TENM3 TERF2 TES TESPA1 TEX2 TF TFAM TFB1M TFCP2 TFE3 TFRC TGFB1I1 TGFBI TGM2 TGOLN2 THAP4 THBS2 THEMIS THG1L THOC5 TIAL1 TIAM2 TIMCC TIMM10 TIMM10B TIMM17B TIMM21 TIMM22 TIMM50 TIMM9 TIMMDC1 TIMP2 TK2 TLE4 TLK2 TM9SF3 TMA16 TMBIM1 TMCC1 TMCC3 TMCO1 TMED1 TMED2 TMED4 TMED5 TMED8 TMEM11 TMEM119 TMEM132C TMEM132D TMEM143 TMEM151A TMEM165 TMEM186 TMEM192 TMEM263 TMEM47 TMEM59 TMEM59L TMEM63B TMEM87A TMEM9 TMEM9B TMPO TMSB10 TMX1 TMX2 TMX4 TNFRSF21 TNIK TNIP1 TNKS TNPO1 TNR TNS1 TNS2 TNS3 TNXB TOM1 TOM1L2 TOMM20 TOMM34 TOMM40L TOP1 TOX TP53I11 TP53RK TPD52 TPD52L1 TPGS2 TPM1 TPM4 TRAF6 TRAPPC11 TRAPPC12 TRAPPC14 TRAPPC2L TRAPPC4 TRAPPC5 TRAPPC6B TRAPPC9 TRIM21 TRIM25 TRIM26 TRIM4 TRIM9 TRIOBP TRIP11 TRIP6 TRMT1 TRMT10C TRMT11 TRMU TRPM2 TSC22D1 TSPAN14 TSPAN3 TSPO TSR1 TSR2 TSSC4 TSTD1 TTBK1 TTBK2 TTC19 TTC38 TTC9C TTYH3 TUB TUBA1C TUBB TUBB3 TUBB4B TUBGCP2 TWF2 TXN2 TXNDC5 TXNDC9 TYRO3 TYROBP UBA6 UBAC1 UBAC2 UBAP2 UBAP2L UBASH3B UBE2E2 UBE2H UBE2I UBE2L6 UBE2Q1 UBE3B UBE4A UBL3 UBL7 UBR5 UBR7 UBXN1 UBXN10 UCK1 UFL1 UGGT1 UGP2 UNC119 UNC45A UNC5C UPF3B UPRT UQCC1 UQCC2 UQCC6 UQCRH USE1 USP12 USP19 USP24 USP25 USP30 USP31 USP4 USP46 USP47 USP48 UTS2 UVRAG VAC14 VAMP3 VAMP5 VAMP7 VAPB VARS2 VASN VAV2 VCL VDAC3 VIM VIP VKORC1 VLDLR VMP1 VPS13B VPS25 VPS26A VPS26B VPS28 VPS29 VPS35 VPS35L VPS36 VPS37A VPS41 VPS45 VPS51 VPS72 VSIG4 VSNL1 VSTM2A VSTM2B VSTM2L VTI1A VTN VWF WAC WASF1 WASHC3 WBP1L WDFY2 WDR11 WDR12 WDR19 WDR20 WDR33 WDR5 WDR55 WDR59 WDR7 WDR82 WDR91 WIPF3 WLS WNK3 WTAP WWC1 WWOX WWP1 XIAP XK XKR4 XPO1 XPO7 XRCC5 XRCC6 XXYLT1 YAP1 YBX1 YES1 YIPF5 YJEFN3 YJU2 YLPM1 YME1L1 YRDC YTHDF1 YTHDF2 YWHAQ YWHAZ YY1 ZBTB16 ZC3H11A ZC3H13 ZC3H4 ZC3H7A ZC3HAV1 ZCCHC17 ZCCHC3 ZDHHC2 ZDHHC5 ZEB2 ZFAND2B ZFPL1 ZFR ZFYVE19 ZHX2 ZHX3 ZMIZ1 ZMPSTE24 ZMYM2 ZMYM3 ZMYND11 ZNF24 ZNF326 ZNF428 ZNF512 ZNF512B ZNF598 ZNF622 ZNF787 ZNRF2 ZPR1 ZSWIM8 ZW10 ZYX

Column: ALZ-21-e14375-s007.xlsx-Top_25_hubs_AD-Hubs_M1
Genes (92): ABCD2 ABTB3 ADGRB1 ADGRB2 ANKS1B APBB1 APMAP ARFGEF1 ARHGAP44 ATL1 ATP1A1 ATP2A2 ATP9A ATRNL1 CACNA1B CACNA2D3 CDK5 CDKL5 CELF2 CNTN3 CNTNAP2 COQ3 DGKI DMXL2 DNAJA4 DNAJB14 DNAJC11 DNAJC5 EFR3B ELFN2 ERC2 FAT3 FIBP FLOT1 FLOT2 GK GLS GPD2 GRIPAP1 HSPA12A IARS1 KALRN KCNB1 KDELR1 KIF3C LGI1 LIMK1 LONRF2 LRRC49 LZTS1 MAOA MAPK8IP1 MPP7 NCS1 NDUFB11 NEURL4 NF1 NOVA1 OGDHL PDK3 PICK1 PLEKHA1 PLXNA4 PNMA2 PRKCE PTGES2 PTPN4 PTPRT RAB3GAP2 RASGRF1 SCN1B SEPTIN6 SHC3 SLC27A4 SLIT1 SLIT2 SLITRK4 SNX32 SPHKAP STX1A SUGP2 SYT2 THNSL1 TMPO TRIO UBR4 UBXN6 UNC13A VPS13D VPS50 WDR41 YARS2

Column: ALZ-21-e14375-s007.xlsx-Top_25_hubs_AD-Hubs_M2
Genes (59): ACBD6 ADCY9 ATP5MC1 ATP5PD BMERB1 CEND1 CHCHD6 CHD5 CHRM3 CKAP4 CLGN CORO7 DLGAP1 DNAJA3 ELMOD1 GDAP1L1 GOPC GRIN1 GRM1 GRM5 HYOU1 LETM1 MAEA MIMS1 MRPS10 MTCH2 NDUFA10 NDUFAF1 NDUFAF2 NDUFAF4 NDUFB5 NDUFB8 NDUFC2 NDUFS6 NDUFS8 NRP1 NUBPL PCLO PSD3 RAB24 RALGPS1 RDH11 SCAMP1 SCN1A SCN2A SFXN1 SLC16A7 SLC17A6 SLC30A9 SLC7A14 SLC8A1 SMYD2 SRPRB STX1B TDRKH TMUB2 TOMM40 UQCRB USP33

Column: ALZ-21-e14375-s007.xlsx-Top_25_hubs_AD-Hubs_M3
Genes (58): ADAM22 AGK AJAP1 ARHGAP35 ARHGAP39 ARMC8 BDH1 CAMKK2 CDH10 CELF5 COX4I1 CSMD1 DIRAS1 DLST EMC3 FXR2 GABBR2 HAX1 HOMER1 HTT IQSEC2 ISCA1 L1CAM LMAN1 LRP1 LRPPRC LZTS3 MATR3 MRPL28 MRPS15 MTARC2 MTOR NAA38 NOVA2 NTRK2 OLFM1 PCDH1 PCDH7 PCSK2 PLXNA1 PNPLA6 PRMT8 PTK2B RAB37 RAB3C RAP2C RDH13 RMND1 SDHA SNPH STUB1 SYN3 TAOK2 TBK1 TECPR1 UBA5 VPS16 ZNF365

Column: ALZ-21-e14375-s007.xlsx-Top_25_hubs_AD-Hubs_M4
Genes (98): AARSD1 ACSL3 AFG3L2 AK5 AKAP10 AKT1 APOL2 ARFGEF2 ARL15 ATAD3A ATP13A1 ATP13A2 ATP5F1C CCDC136 CHCHD3 CLCN6 CNNM1 COX15 CSNK2A1 DGKQ DLGAP2 DLGAP3 DMWD EDC4 EEFSEC EMC2 ENDOG FAAH FAM162A FAM76A FAM81A FHIP1B GAK GDAP1 GFOD1 GRAMD1A GRIN2B HTR1B IGSF9B KCNJ6 KNDC1 MAP2K7 MFN2 MICU3 MLF2 MROH1 MRPL24 MRPS34 MRPS5 MRPS6 MT-CO3 MTMR3 NCLN NDUFA13 NDUFB10 NDUFB7 NDUFS3 NGEF OGDH OGT PHF24 PHYHIP PI4KA PIP5K1C PITPNM3 PRKCG PSD PTCD3 PTPN9 PTPRN2 RASGRF2 RIMBP2 RPS6KC1 SCN2B SFXN3 SHANK3 SLC2A13 SLC30A3 SLC6A17 SLC8A2 SNX14 SPIRE2 STS SYT12 TBC1D10B TIMM44 TMEM109 TMEM63C TOMM5 TSC2 TSFM TSPAN7 TTC7B TUFM TXNRD2 USP11 USP32 VPS4A

Column: ALZ-21-e14375-s007.xlsx-Top_25_hubs_AD-Hubs_M5
Genes (22): BRI3BP CHP1 CYP46A1 DAP3 DECR2 LINGO2 MAL2 NDUFA2 PANK1 RPL15 SLC22A17 SLC25A11 SLC25A12 SLC25A22 SYNGR1 SYNGR3 TMEM160 TPRG1L TRIQK TUBB8 VDAC2 VMA21

Column: ALZ-21-e14375-s007.xlsx-Top_25_hubs_AD-Hubs_M6
Genes (117): ACTL6A ACYP2 ADISSP ADSS2 ALAD ANXA5 AP1G1 ARSA ATG7 ATP6V1D BCAT1 BLMH BLOC1S1 BPGM BPHL BRK1 C1QA CAND1 CBL CD109 CIB1 COPS4 CRK CRKL CUL5 DDAH2 DDI2 EIF2S3 ENG FDPS G6PD GAA GALM GDPGP1 GNB2 GSS GUSB HARS1 HDAC11 HDDC3 HDHD2 HEXB HINT1 HINT2 HPRT1 HYI INPP1 KBTBD11 LACTB2 LANCL1 LGALS3 LSM3 MAN2B2 MAPK15 ME2 MON1B NAGK NAXD NCAM1 NIT1 NT5C NUP43 OSGEP PAXX PCBP1 PCMT1 PDXP PEF1 PGLS PGM2L1 PHLDA3 PHYHD1 PHYKPL PKM PLIN3 PPIA PRDX2 PRDX3 PRPH PRPSAP1 PSMA5 PSMB2 PSMB4 PSMB9 RAB14 RAB4B RBP1 RGN RNH1 RPS20 SARS2 SAT2 SENP8 SFN SGSM1 SHPK SMU1 SNU13 SRI SRM SYT17 TCF25 TP53I3 TRAPPC3 TSN TYMP UAP1L1 UBA3 UBE2A UBE2N UBE2V1 UFC1 VIPAS39 WDR54 XPOT XYLB YOD1

Column: ALZ-21-e14375-s007.xlsx-Top_25_hubs_AD-Hubs_M7
Genes (172): AARS2 ABI2 ACSBG1 ACSF3 AGL AJM1 AKT1S1 AMFR ANXA7 APPL1 ARHGAP23 ARHGEF2 ASPSCR1 ATP12A ATP6V1A ATP6V1B2 ATP6V1H BAX BCKDHA BRAF C4BPA C8A CADM2 CAPN1 CC2D1A CCT3 CEP41 CHKA CIAPIN1 CLASP2 CLDN5 CNTN1 CNTN5 CNTNAP5 COMT COPS6 COPS8 CORO1A COX6B1 CPN2 CRYZL1 CSPG4 CUL4B CUTC DCTN4 DCXR DHX15 DIP2C DKK3 DLG3 DOHH DPP7 DPYSL5 DRG2 DUT EHD1 EHD2 EIF4A2 EIF6 EPHB2 EXOC8 F2 FAM50A FASN FBXO3 FCGR1A FN3KRP FSD1 GALE GAMT GBA2 GIPC1 GMPPB GOLGA7 GPR162 GSTZ1 HNRNPC HSPG2 IBA57 ICAM5 IDH2 IDH3G INPP4A ITGAM KHSRP KLC1 KLHL22 KSR2 LAMA5 LINGO1 LRRC8B MAN2A2 MAP1S MAP7 MAPK3 MBLAC2 MCCC2 MEN1 MLST8 MMAB MOB4 MSRA MTMR2 MYG1 NCKIPSD NECAP2 NOL3 NRXN2 NUDT3 NYAP2 OPLAH PAM PAWR PC PCSK1N PDIA6 PDK1 PEPD PFKP PGRMC2 PITPNA PJA1 PLAUR PLXNA2 PLXNB1 PMVK PPIL1 PPP1CB PPP1R1B PPP1R7 PRAG1 PRPSAP2 PRR36 PRX PSMB5 PSMD4 PTPRF PYCARD RANBP6 RELCH RIC8A RMC1 RPS25 RPS3 SCLY SEC22B SFT2D2 SHMT2 SMG9 SPG21 SPTBN2 SRSF2 STRADA SUMO1 TAGLN3 TBC1D5 TECPR2 THBS4 THOP1 TMEM132A TMEM258 TOLLIP TPP2 TRA2A TRA2B TSPYL1 TUBB1 TUBGCP3 UBQLN2 UQCRC1 WASHC5 WIPF2

Column: ALZ-21-e14375-s007.xlsx-Top_25_hubs_AD-Hubs_M8
Genes (80): ABCF1 ADD3 ADNP AIDA APPL2 AS3MT BBS4 BOD1L1 BRD2 BRD8 BSG C18orf32 CALR CDC5L CGNL1 CPSF3 CWC27 DDX21 DENND5A DHX16 DHX38 DMD DPCD EPRS1 ERBIN ERLIN2 GAREM1 GCLM GOLGA4 GPC4 HDAC6 HTATSF1 IFT81 ITGA6 JOSD1 KANK1 LRRFIP1 MAP2K6 MAP4K4 MARCKS MARCKSL1 MTDH MYH9 NF2 NOAZFP NQO1 OTUD6B PAXBP1 PLRG1 POTEI PPIE PPIG PPM1G PPP4R2 PRKCA PSMD6 RAB23 RAD50 RASA3 RBBP6 RBM25 RFC1 RSF1 RSL1D1 SART1 SLC16A1 SLK SMC2 SON SRRM1 SSH3 STAT3 STK4 SUPT6H SYK SYTL4 THRAP3 TMF1 U2SURP UBXN2B

Column: ALZ-21-e14375-s007.xlsx-Top_25_hubs_AD-Hubs_M9
Genes (128): AHNAK ANXA1 ARHGDIB ARPC1B ARPIN BLOC1S5 BROX C19orf53 C1orf52 C9 C9orf78 CALCOCO2 CAPG CBX3 CBX5 CCAR1 CCDC91 CD2AP CD53 CDKN2AIP CFDP1 CFH CFI CFL1 CHMP4A CHTOP CLIC1 CLIP2 CLIP4 COPS3 CSRP1 CSRP3 DDX23 DDX39B DNAJC7 DYNLRB1 DYNLT1 EIF2S2 EIF3J EIF5B ENO1 EPS15 F9 FBP1 FKBP5 FRG1 GBP1 GC GMFB GMFG GMPR GSTCD HCLS1 HDGF HIBCH HIRIP3 HMGN1 HMGN4 HMGN5 HSPB8 IRF2BP2 KIAA1143 KIF5B KTN1 MAPKAPK2 MED1 MOCS2 MSL1 MSN MTPN MTUS1 NASP NMI NOL7 NUDC NUDCD2 PAIP2B PAK1IP1 PAK2 PARP1 PCNA PCNP PDAP1 PEA15 PHAX PHF3 PHPT1 PLG PRKRIP1 PRPF19 PRPF40A PSMD10 RIF1 RIMOC1 RIOX2 RNF114 RNF169 RO60 ROCK1 RRBP1 SAXO6 SERPINA7 SERPINB8 SF3A1 SKP1 SLTM SMNDC1 SPAG7 SSB STAM2 STK10 SUMO2 SWAP70 TCEAL4 TMOD3 TPR TRMT6 TSLIG2 TXLNA TXN UGDH USP8 UTRN VPS4B WASHC2C WBP4 WDR44 WNK1

Column: ALZ-21-e14375-s007.xlsx-Top_25_hubs_AD-Hubs_M10
Genes (49): A2M AHSA1 ALDH9A1 ALYREF ARPP19 CACYBP CARS1 CCT2 CCT8 CCZ1B CHORDC1 COPS2 CUL1 DDB1 DDX1 DIP2B DPYSL3 ENSA ETF1 FCHO2 FN3K GARS1 GDI1 GDI2 GPI GPX4 GSPT1 HSPA4 IRGQ LTA4H NHLRC2 NPLOC4 PICALM PIK3CB PLCL1 PPA1 RBBP9 RTCB SARS1 SNX1 SORD STMN2 TCP1 TKT TRIM2 TXNRD1 UBE2M VBP1 ZC2HC1A

Column: ALZ-21-e14375-s007.xlsx-Top_25_hubs_AD-Hubs_M11
Genes (85): ACYP1 ADH5 AGO3 AKR7A2 ALDOA ANXA6 ARMH3 ARPC2 ASL ATOX1 BDH2 BKGD BPNT1 C15orf40 CA2 CAB39 CAB39L CBR1 CCDC25 CCT6A CHM CMAS CMBL COTL1 CPNE2 DHRS11 DUSP3 ENOPH1 ENPP6 ESD FABP6 FAH GABARAPL2 GGPS1 GLOD4 GMPR2 GNPDA1 GNPDA2 HEBP1 HSP90AA1 HSPA8 HTATIP2 IAH1 IDH1 KYAT1 LAP3 LHPP LSM4 MAT2A MDH1 MOB1B MTAP NAA25 NAE1 NLN NUDT15 NUDT5 NUTF2 PADI2 PAFAH1B1 PEBP1 PFDN6 PFN1 PGD PGK2 PGM1 PPAT PRDX1 PRDX6 PRMT1 PRXL2B PSAT1 PTS QDPR RAB8A RAD23B RNF13 RPS27A S100A1 SEMA7A SERPINB1 STMN1 TALDO1 TIGAR UBE2K

Column: ALZ-21-e14375-s001.xlsx-modules_DLB-M1_Mitochondrial
Genes (224): AARS2 ABCB1 ABHD11 ABHD17C ACE ACSL3 AFG3L2 AGAP2 AGK AK4 ARFGEF1 ARHGEF2 ASPHD2 ATP1B2 BAALC BCKDHA BCS1L BDH1 BIN1 BLVRB BSCL2 BTN3A3 CACNA1A CACNA1I CAD CADPS2 CAND2 CCDC136 CCDC50 CCDC92 CHDH COPA CORO7 CPNE4 CPT2 CSPG4 CYB5B CYC1 CYLD DDRGK1 DDX19A DKK3 DLAT DLG4 DNAJA2 DNAJB14 DNAJC5 DOCK3 EDC4 EFR3A EIPR1 ELMOD2 EMC7 EML2 EPHX1 ERO1A ETFDH EXOC2 FAAH FAM120C FBXW11 FERRY3 FIBP FKRP FRMD4A FRRS1L FRY GABRA5 GABRB2 GALNT17 GALNT2 GANAB GATB GCN1 GHDC GK GLS2 GNA11 GNA12 GPD2 HBD HECTD4 HEPACAM HIF1AN HSD17B10 HSD17B7 HSDL1 HSPA12B IARS1 IGF2R IPO9 IRS2 JPH3 KSR2 LARS1 LGI1 LIMS2 LMAN2 LNPEP LRP1B LRRC8B LRRC8C MAGED2 MAL2 MAOB MAP2K6 MAP3K5 MBOAT7 MCU MECR MFN1 MFN2 MICU3 MRPL1 MRPL24 MSI2 MTARC2 MTRR MTX1 MTX2 NAPEPLD NCEH1 NDUFA12 NDUFA13 NDUFS1 NDUFV1 NGEF NUAK1 NUP107 NUP160 NUP210 NUP43 OAT OGDHL OPA1 PCDHAC2 PDE8B PDK3 PDXK PEX1 PGAM5 PGAP1 PGAP4 PHAF1 PHKA2 PJA1 PLA2G6 PLGRKT PNMA8A PON2 PPP2R2C PPP6R1 PRMT5 PRODH PRPSAP1 PSMC6 PSMD11 PSMD13 RAB1B RAB24 RAB37 RANBP6 RAPGEF4 RDH14 RMND1 RPN2 RPS11 SANBR SCAI SCAP SCLY SDHA SDHB SEC31A SEC63 SFXN3 SLC19A1 SLC22A17 SLC25A13 SLC6A8 SLC7A5 SLIT2 SNRPA SNTA1 SNU13 SNX25 SPATA20 SPEG SPG7 STARD3NL STK32C STX5 SV2B TBC1D23 TCF25 TCP11L1 TFB1M TIMM44 TIMM8A TM9SF4 TMED4 TMEM65 TMX2 TNS3 TOMM40L TRAF6 TRIM3 TRMT1 TSC22D2 TTC7B TTLL12 TXNRD2 UBR4 UGGT1 UNC5A UQCRC1 VPS13D VPS16 VPS33A VPS51 WDR37 XYLB ZBTB16 ZFYVE28

Column: ALZ-21-e14375-s001.xlsx-modules_DLB-M2_Metabolism
Genes (143): AGPAT4 ANAPC7 ANKFY1 ANKH AP2A2 ARC ARL2 ARL8B ASAH1 ATP5MG BRK1 C6orf136 CA4 CAVIN3 CELF5 CLASP2 CMIP CNNM3 COX5A CPSF1 CYB5R1 CYP46A1 D2HGDH DAD1 DAGLB DCLK1 DDX50 DHX9 DLST DNAJA1 DNAJC19 EARS2 EIF2B2 EML5 EPHX4 ERG28 ERMP1 EXOG F8A1 FAM241B FARS2 FBLIM1 FLRT2 GBA2 GET3 GGT1 GNG10 GPC1 HACE1 HCN4 HERC2 HHATL ITPK1 LETMD1 LGALSL LPP MMAA MMS19 MRAS MRPL32 MRPL38 MRPS28 MRPS6 MTARC1 MTCH1 NDC1 NDUFAF1 NDUFB3 NDUFS2 NDUFS3 NDUFV2 NLRX1 NT5DC2 NUP205 PANK1 PANK4 PCYOX1 PCYOX1L PFKP PHKA1 PIN1 PITPNM2 POLR2E POR PPM1L PPOX RAB11B RANBP9 RETREG3 RFK RIC8A ROGDI RPL15 RPL26 RPL36 RPS13 RPS25 SACM1L SARM1 SCO2 SEC22B SEC24B SEC61A1 SIGMAR1 SLC25A11 SLC25A12 SLC25A20 SLC25A23 SLC25A46 SLC25A5 SLC30A3 SLC6A7 SMG9 SMYD2 SNX17 SPG21 SRSF7 STK38L SUN1 SYNJ2BP SYVN1 TBC1D17 TBCD THEM6 TK2 TMED9 TMEM109 TMEM175 TNPO2 TNPO3 TPRG1L TRAPPC5 TRIQK TUBA4B UBQLN1 ULK3 USP9X VMA21 VPS11 VWC2L VWF WASHC5 YARS2

Column: ALZ-21-e14375-s001.xlsx-modules_DLB-M3_Autophagy
Genes (143): AACS ABCA3 ACACA ACSL1 ADPGK AK5 ALG2 ANKLE2 ANKRD28 AP2A1 ASNS ATAD1 ATP6V0D1 ATPAF1 BRAF C2CD2L C9orf72 CDH2 CKAP4 CNTNAP1 COASY COX6B1 CPEB4 CSNK2A2 CTPS1 CYB5R3 CYSTM1 DDOST DENND5B DGKE DIRAS2 DNAJC30 DTD1 EMC3 ERGIC1 EXOC3 EXOC8 FBXO41 FXYD6 GDE1 GFOD1 GNB1 GNB2 GRAMD1A GRK6 GRM2 GTPBP1 HACD3 HECTD4 HNRNPH3 HTT IGSF3 ITFG1 ITGB8 KCNA4 KNDC1 LRFN5 LRSAM1 LSS LYRM4 MAP2K7 MAPK11 MAPK8 ME2 MERTK MLLT11 MOB2 MOGS MON2 MROH1 MRPL37 MRPL50 MRPS30 MT-CO3 NCKIPSD NCLN NDUFS5 NEGR1 NOVA2 OGDH PANX1 PC PCK2 PDXDC1 PEX11B PHYHIPL PIGT PIK3R2 PIP4K2C PMVK PSMC5 PSMD2 PXK RAB11A RAB39B RBM12B RFTN1 RGS10 RTCA SARDH SARS2 SEC23A SEC61B SERINC1 SIPA1L2 SLC25A22 SLC25A25 SLC25A6 SLC6A1 SLC9A1 SNAP47 SNTB2 SNX30 SPCS3 SPRYD7 SPTBN2 STK11IP STRADA STS STT3A SURF1 SYT12 SYT2 TAP1 TECPR1 TESC TMEM266 TMEM43 TMPPE TRHDE TRIM36 TTYH1 TUBGCP3 TYRO3 UBA5 VAMP7 VDAC1 VIPAS39 VPS18 VPS36 VPS9D1 WDR41 WRNIP1

Column: ALZ-21-e14375-s001.xlsx-modules_DLB-M4_Unknown
Genes (232): ABCB7 ABHD16A ACP2 ACSF3 ADAM22 ADO ALDH18A1 ALDH2 ALKBH4 ALPL AMIGO1 ANAPC5 APOL2 ARHGEF10L ARHGEF4 ATAD3A ATG2B ATP6V1B2 ATRNL1 B3GLCT B4GAT1 BCAT1 BLMH BLTP2 BOLA1 BPGM BTBD17 CAMP CDS1 CHID1 CHP1 CIAO1 CLCC1 CNN3 CNOT1 CNPY3 CNPY4 COG4 COQ5 COQ8A CPD CPT1A CPVL CRTAC1 DCP2 DCXR DHCR7 DHRS1 DNAJB11 DNPH1 EHD2 ELAVL2 ELP6 ETHE1 FAF2 FASTKD5 FAT3 FBXO22 FBXO7 FEM1B FKBP8 FUT8 GALNS GAR1 GBA1 GHITM GLG1 GMPPB GNS GOLGA5 GOLM2 GOSR1 GPRASP1 GPT GPX1 GSS GTPBP4 H1-10 HAAO HAPLN1 HAPLN2 HBA1 HDHD5 HERC1 HNRNPH1 HPX HSPA13 IBA57 IFI35 ISYNA1 JCAD KCNA1 KCNAB2 KCND2 KCNIP4 KHK KIAA0319L KLC1 KLHL11 KRT14 LAMTOR3 LEMD3 LGALS3 LGI3 LIX1L LONP2 LPCAT1 LRRC14 LRRC8A LSM3 LTAP1 MADD MAN2A2 MAN2C1 MAP1S MAP3K3 MFSD6 MIPEP MKLN1 MMUT MON1B MPG MRGPRF MRPL18 MRPL28 MRTO4 MSRB3 MYG1 NCAN NDUFAF5 NDUFS7 NECAP2 NT5C1A NUDT6 NUDT9 NUP188 NUP88 OPLAH PABPC1L2A PBLD PDF PDXP PEX2 PEX5 PGBD5 PGLS PGRMC2 PI4K2A PIGU PIK3C2A PIP5KL1 PKLR PNPLA6 PNPLA8 POMGNT2 PPBP PRCC PRORP PRPH PRPS2 PSMB9 PTPRG PTPRU R3HDM2 RAB5C RAB9A RABAC1 RAC1 RAD23B RANGRF RASA4 RBMXL1 REEP1 RICTOR RINT1 RNASEL RPIA RPL12 RPL24 RPL5 RRAS SCOC SEC62 SELENOO SEPTIN8 SERAC1 SFXN4 SFXN5 SHARPIN SHPK SLC12A7 SLC17A5 SLC24A2 SLC25A1 SLC25A40 SLC66A2 SLITRK3 SNX13 SPARC SPOCK2 SRI SSH2 ST7 ST8SIA3 STAU1 STIM1 STT3B STX18 TAB1 TGFBI THBS4 TICAM2 TIMM21 TM9SF3 TMEM143 TMEM192 TMEM231 TMEM9B TMTC3 TMUB1 TRAPPC6B TRIM46 TUBGCP6 UBTD2 UCKL1 UFSP2 UROD USP47 VAMP4 VASN XRCC1 ZDHHC17

Column: ALZ-21-e14375-s001.xlsx-modules_DLB-M5_Synaptic
Genes (120): ABI2 ABLIM3 ACTB ADGRB2 ALDH5A1 ALG1 ANGEL2 ANO3 AP1S1 AP3B2 AP3M1 AP3M2 APPL1 ARF5 ASAP1 ASTN2 BCAR1 BRINP1 C2CD4C CACNG8 CC2D1A CCDC85A CCDC93 CCNY CD46 CDH10 CDH9 CGREF1 CIT CNOT12 CORO2B CRAT CSNK2A1 DAAM1 DAB2IP DGKA DIAPH2 DIP2A DLG2 DLGAP2 DNAJB1 DNAJB4 DOC2A EFR3B ELFN2 ENTPD3 EPHA4 ERC2 FBXL20 FLOT2 FMN2 FYN GABBR1 GAD1 GAD2 GALC GRIA4 GRIN1 GUCY1A2 ICA1 IDH3B IDH3G INPP5A KATNB1 KCNC2 LMTK2 LRRC7 LYPLA2 MCF2L2 MRPL53 MTMR1 NCS1 NECTIN1 NFS1 OCRL OXCT1 PACS1 PALM3 PCDH19 PLXND1 PPP2R5D PPP3CB PPP6R2 PRKCG PRKG2 PSD3 PTPRR RAB15 RAB35 RAB39A RAP2B RASGRF2 RGS7 RPS16 RPS2 RPS3 SAMD14 SEPTIN5 SHANK1 SHANK3 SHISA7 SLC8A2 SLITRK4 SNRK SNX2 STX1A SYNGAP1 SYT1 TBC1D10A TMEFF1 TMEM263 TP53RK TRMT10C TUBB4B UNC13A UNC13C UQCC4 USP46 VPS29 WDR17
